Paper: PMC7648121
Gene lists read by software from the paper's tables and supplementary files (Rummagene). Names were converted to human gene symbols, whatever the organism studied; row order is not kept.

Column: mmc1.docx-4-Gene
Genes (36): CABIN1 CHORDC1 DET1 DNAJB6 DOT1L EED ELK4 FLI1 GFI1 HDAC3 HIRA ID2 INTS12 KEAP1 KMT2A MAPK1 MEN1 MTA2 NCOR2 NFIL3 NFKB1 NONO OTX1 PDHB PPARG PPCDC PPOX PPP4R2 PRKCD PTDSS1 RBPJ TANGO6 TBL1XR1 TRERF1 USP7 ZFP36L2
